Paper: PMC10583652
Gene lists read by software from the paper's tables and supplementary files (Rummagene). Names were converted to human gene symbols, whatever the organism studied; row order is not kept.

Column: v1.xml-Table_1-Protein
Genes (23): AARS1, ADAT3, AKT3, ALKBH8, DDX3X, DDX6, DEPDC5, DHX30, DPH1, FARS2, FMR1, FTSJ1, NPRL2, NPRL3, NSUN2, PARS2, PIK3CA, PQBP1, PTEN, PUS3, PUS7, TRMT1, UPF3B

Column: v1.xml-Table_2-Protein
Genes (15): AARS1, AKT3, ALKBH8, DEPDC5, FARS2, FMR1, NPRL2, NPRL3, PARS2, PIK3CA, PQBP1, PTEN, PUS3, TRMT1, UPF3B
